Source: Rummagene, which extracts columns of genes from supplementary tables. Genes are given as human symbols even where the study used another organism, and not in the table's order.

Genes (6): BCAS2, CDC5L, CTNNB1, CWC15, HSPA8, PRPF19
Column: v1.xml-Table_2-H_sapiens

Genes (5): BCAS2, CDC40, CDC5L, PPIL1, PRPF19
Column: v1.xml-Table_2-T_brucei

Paper: PMC4374492
